Paper: PMC4252609
Source: Rummagene, which extracts columns of genes from supplementary tables. Genes are given as human symbols even where the study used another organism, and not in the table's order.

Column: v1.xml-Table_1-PRR
Genes (6): IFI16, NLRP1, RIGI, TLR3, TLR4, TLR9
